Paper: PMC6238530
Source: Rummagene, which extracts columns of genes from supplementary tables. Genes are given as human symbols even where the study used another organism, and not in the table's order.

Column: LSA-2018-00055_TableS2.xlsx-Table_S1-Unnamed_1
Genes (7): BCL2, NFKB2, TFF1, CREB1, GAPDH, NRIP1, ABCA3

Column: LSA-2018-00055_TableS3.xlsx-Table_S2-Unnamed_1
Genes (9): RARA, NRIP1, NFKB2, RET, ABCA3, MRPL55, ARHGEF26, RBM42, CCDC59
